Paper: PMC8505486 (part 1 of 2)
Gene lists read by software from the paper's tables and supplementary files (Rummagene). Names were converted to human gene symbols, whatever the organism studied; row order is not kept.

Column: 42003_2021_2668_MOESM6_ESM.xlsx-Figure_1c-Unnamed_0
Caption: Supplementary Data 3. All the chart and bar data are provided as Supplementary Data **4**  Supplementary Data 4
Genes (48): ADRB2 BHLHA15 CALML3 CCDC8 CFAP184 CHST14 CLDN4 DNAJB7 DNAJC30 ERAS FOXD4L1 FOXQ1 GPR151 H1-3 HNRNPA0 HSPA2 HSPA6 HSPB3 IFNA1 IFNB1 INSM1 JUN KCNA5 KCNF1 KIF2B LCMT2 LDHAL6B MBD3L1 MKRN3 MRGPRD MRGPRX4 OR4B1 PABPC3 PCDHB1 RBMXL2 REP15 RHOB RNASE8 RNF26 RPL10L SFT2D3 SLC25A2 SOX14 SOX4 TAF7 TAL2 TRAM1L1 ZNHIT2

Column: 42003_2021_2668_MOESM6_ESM.xlsx-Figure_6c-NCI-H522; 42003_2021_2668_MOESM6_ESM.xlsx-Supplementary_Figure_5c-NCI-H522
Caption: Supplementary Data 3. All the chart and bar data are provided as Supplementary Data **4**  Supplementary Data 4
Genes (20): ADAR IDO1 IFIT1 IFIT2 IFIT3 IFITM1 IFITM2 IFITM3 IFNAR1 IFNAR2 IRF1 IRF7 IRF9 ISG15 ISG20 NUP50 OAS2 STAT1 STAT2 TRIM5

Column: 42003_2021_2668_MOESM1_ESM.pdf-0-Unnamed_3
Caption: I IFNs were induced by SeV-GFP infection (MOI 0.5) and cells were harvested at 2**4**  Supplementary Information
Genes (5): HSPB3 IFNA1 IFNB1 IWS1 JUN

Column: 42003_2021_2668_MOESM1_ESM.pdf-14-SLC25A2
Caption: I IFNs were induced by SeV-GFP infection (MOI 0.5) and cells were harvested at 2**4**  Supplementary Information
Genes (12): CLDN4 DNAJC30 ERAS H1-1 HSPA2 KCNA4 KCNA5 KIF2B PABPC3 PCDHA4 RHOB SOX4

Column: 42003_2021_2668_MOESM1_ESM.pdf-28-KCNF1
Caption: I IFNs were induced by SeV-GFP infection (MOI 0.5) and cells were harvested at 2**4**  Supplementary Information
Genes (11): ADRB2 CCDC8 CHST14 FOXD4L1 FOXQ1 LCMT2 LDHAL6B MBD3L1 PCDHB8 RBMXL2 SOX14

Column: 42003_2021_2668_MOESM1_ESM.pdf-42-DNAJB7
Caption: I IFNs were induced by SeV-GFP infection (MOI 0.5) and cells were harvested at 2**4**  Supplementary Information
Genes (12): ADRA2A FOXC2 GPR151 H3C14 HSPA6 INSM1 MRGPRD OR11H6 REP15 RNF26 TRAM1L1 ZNF624

Column: 42003_2021_2668_MOESM1_ESM.pdf-56-Unnamed_0
Caption: I IFNs were induced by SeV-GFP infection (MOI 0.5) and cells were harvested at 2**4**  Supplementary Information
Genes (5): BHLHA15 CALML3 HNRNPA0 MKRN3 TAF7

Column: 42003_2021_2668_MOESM1_ESM.pdf-59-IFNAR2
Caption: I IFNs were induced by SeV-GFP infection (MOI 0.5) and cells were harvested at 2**4**  Supplementary Information
Genes (14): IDO1 IFIT1 IFIT2 IFIT3 IFITM1 IFITM2 IFITM3 IRF1 IRF7 IRF9 OAS2 STAT1 STAT2 TRIM5

Column: 42003_2021_2668_MOESM3_ESM.xlsx-human_Intronless_transcripts-Gene_Symbol
Caption: The preceding data suggested that IWS**1**  Supplementary Data 1
Genes (1460): AATF ABHD16B ACKR5 ACSS3 ACTBL2 ACTL7A ACTL7B ACTL9 ACTRT1 ACTRT2 ACY1 ADAM30 ADAMTS12 ADCY4 ADCY9 ADO ADORA2B ADRA2A ADRA2B ADRA2C ADRB1 ADRB2 ADRB3 AJM1 AKAP5 ALPK2 AMIGO3 ANKRD40CL ANKRD63 ANP32D ANXA2R APBA1 ARHGAP27 ARL14 ARL2 ARL4C ASCL3 ASCL4 ASCL5 ASPRV1 ATOH1 ATOH7 ATP5F1D ATP5MGL ATP9B ATXN3L ATXN7L3B B2M B3GALT1 B3GALT4 B3GALT6 B3GNT4 BAHCC1 BAP1 BARX2 BATF2 BBIP1 BCAR1 BECN2 BHLHA15 BHLHA9 BHLHE22 BHLHE23 BLID BLOC1S3 BLOC1S4 BOD1L2 BORCS6 BORCS8 BRD3OS BTBD2 BTG3 C10orf62 C11orf68 C11orf96 C15orf62 C16orf95 C17orf100 C19orf73 C1GALT1C1L C20orf144 C21orf140 C22orf15 C2orf81 C3orf80 C6orf120 C6orf47 C8orf48 CACNB3 CALML3 CALML5 CAPN12 CAPNS2 CAPZA3 CARS1 CATSPERH CBLL2 CCDC106 CCDC182 CCDC184 CCDC185 CCDC194 CCDC54 CCDC71L CCDC8 CCDC85B CCDC87 CCDC89 CCER1 CCIN CCL2 CCL4 CCRL2 CCT8L2 CD248 CDC14C CDC50B CDIP1 CDK5R2 CDY1 CDY1B CDY2A CDY2B CEACAM7 CEBPA CEBPB CEBPD CEMP1 CENPB CENPV CENPVL1 CENPVL2 CENPVL3 CETN1 CFAP184 CH25H CHAMP1 CHMP1B CHRM4 CHST14 CHST4 CITED4 CLDN17 CLDN22 CLDN23 CLDN24 CLDN25 CLDN3 CLDN34 CLDN4 CLDN5 CLDN8 CLDN9 CLEC14A COX4I1 COX6A1 CPEB1 CPT2 CRABP1 CRIM1 CRIPTO3 CSKMT CSNK1A1L CSNK2A3 CSTB CSTF2T CTAGE1 CTAGE15 CTAGE4 CTAGE6 CTAGE8 CTAGE9 CTXN3 CXCR4 CXCR6 CYFIP1 CYP8B1 CYSLTR2 DCAF12L2 DCAF4L1 DCAF4L2 DCAF8L1 DCANP1 DCHS2 DCTN5 DDI1 DDI2 DDX28 DDX53 DEAF1 DHRS1 DHRS11 DIO3 DIRAS1 DMRT3 DNAJB7 DNAJC30 DOLK DPM3 DRAP1 DRD5 DTX2 DUSP21 DUX4 DYNLT2 EBLN1 EBLN2 EID1 EID2B EID3 EIF2S3B EIF5AL1 ELOA2 EMC8 EMC9 EPM2AIP1 EPOP EPPK1 ERAS ERICH1 ERVFRD-1 ERVV-1 ERVW-1 ETDC ETFB EXOC8 EXOSC6 EZHIP F8A1 F8A2 F8A3 FA2H FAM181B FAM43A FAM43B FAM47B FAM47C FAM50B FANCF FBLL1 FEM1A FERD3L FFAR1 FFAR2 FFAR3 FGL2 FIBIN FITM1 FJX1 FLOT1 FNDC10 FNDC11 FOXB2 FOXC1 FOXC2 FOXD1 FOXD2 FOXD3 FOXD4 FOXD4L1 FOXD4L3 FOXD4L4 FOXD4L5 FOXD4L6 FOXE1 FOXE3 FOXL1 FOXL2 FOXQ1 FOXR2 FOXS1 FRAT1 FRAT2 FREY1 FSCB FTCD FTHL17 FTMT FUT4 FUT5 FZD1 FZD10 FZD2 FZD7 FZD8 FZD9 G6PC3 GABARAPL2 GABRD GADD45B GALNT4 GAPT GARIN4 GART GAS1 GCNT4 GHSR GJA10 GJA9 GJB2 GJD3 GK2 GK3 GLI4 GLUD2 GMCL2 GNG14 GNL1 GOLGA8K GOLGA8N GP5 GPR119 GPR12 GPR148 GPR15 GPR150 GPR151 GPR152 GPR171 GPR25 GPR27 GPR31 GPR32 GPR42 GPR45 GPR52 GPR62 GPR84 GPR87 GPRIN2 GPRIN3 GPX1 GRK1 GSPT2 GSTT1 GTSF1L H1-0 H1-1 H1-10 H1-2 H1-3 H1-4 H1-5 H1-6 H1-7 H2AB1 H2AB2 H2AB3 H2AC1 H2AC11 H2AC12 H2AC13 H2AC14 H2AC15 H2AC16 H2AC17 H2AC18 H2AC19 H2AC20 H2AC21 H2AC25 H2AC4 H2AC6 H2AC7 H2AC8 H2AJ H2AP H2AX H2BC1 H2BC11 H2BC12 H2BC12L H2BC13 H2BC14 H2BC15 H2BC17 H2BC18 H2BC26 H2BC3 H2BC5 H2BC9 H3-4 H3-5 H3-7 H3C1 H3C10 H3C11 H3C12 H3C13 H3C14 H3C15 H3C2 H3C3 H3C4 H3C6 H3C7 H3C8 H3Y1 H4C1 H4C11 H4C12 H4C13 H4C14 H4C15 H4C16 H4C2 H4C3 H4C4 H4C5 H4C6 H4C7 H4C8 H4C9 HAMP HASPIN HCAR1 HCAR2 HCAR3 HDGFL1 HEPN1 HES5 HEXIM1 HNRNPA0 HNRNPCL4 HOXA2 HOXB1 HPDL HPS6 HRCT1 HRH2 HS6ST3 HSBP1L1 HSPA1A HSPA1B HSPA2 HSPA6 HSPB3 HSPB9 HTR1A HTR1B HUS1B ICAM5 ID1 IER2 IER3 IER5L IFITM10 IFNA1 IFNA10 IFNA13 IFNA14 IFNA16 IFNA17 IFNA2 IFNA21 IFNA4 IFNA5 IFNA6 IFNA7 IFNA8 IFNB1 IFNE IFNW1 IFT70A IGIP IMP3 INAFM1 INAFM2 INSM1 INSM2 IRF2BP1 IRF2BPL IRGM IRGQ ITPRIPL1 ITPRIPL2 JUN JUNB JUND KANSL1 KBTBD13 KBTBD6 KBTBD7 KCNA10 KCNA3 KCNA5 KCNE5 KCNF1 KCNIP4 KCNJ11 KCNQ2 KCTD11 KCTD12 KDM4D KDM4E KIF2B KIF4B KLF14 KLHDC7A KLHDC7B KLHL34 KLHL9 KLLN KPLCE KPRP KRT16 KRTAP1-1 KRTAP1-3 KRTAP1-4 KRTAP1-5 KRTAP10-1 KRTAP10-10 KRTAP10-11 KRTAP10-12 KRTAP10-2 KRTAP10-3 KRTAP10-4 KRTAP10-5 KRTAP10-7 KRTAP10-8 KRTAP10-9 KRTAP11-1 KRTAP12-1 KRTAP12-2 KRTAP12-4 KRTAP13-1 KRTAP13-2 KRTAP13-3 KRTAP13-4 KRTAP15-1 KRTAP16-1 KRTAP17-1 KRTAP19-1 KRTAP19-2 KRTAP19-3 KRTAP19-4 KRTAP19-5 KRTAP19-6 KRTAP19-7 KRTAP19-8 KRTAP2-1 KRTAP2-2 KRTAP2-3 KRTAP2-4 KRTAP20-1 KRTAP20-2 KRTAP20-3 KRTAP20-4 KRTAP21-1 KRTAP21-2 KRTAP21-3 KRTAP22-1 KRTAP22-2 KRTAP23-1 KRTAP24-1 KRTAP25-1 KRTAP26-1 KRTAP27-1 KRTAP29-1 KRTAP3-1 KRTAP3-2 KRTAP3-3 KRTAP4-1 KRTAP4-11 KRTAP4-12 KRTAP4-2 KRTAP4-3 KRTAP4-5 KRTAP4-6 KRTAP4-7 KRTAP4-8 KRTAP4-9 KRTAP5-1 KRTAP5-10 KRTAP5-11 KRTAP5-2 KRTAP5-3 KRTAP5-4 KRTAP5-5 KRTAP5-6 KRTAP5-7 KRTAP5-8 KRTAP5-9 KRTAP6-1 KRTAP6-2 KRTAP6-3 KRTAP7-1 KRTAP8-1 KRTAP9-1 KRTAP9-2 KRTAP9-3 KRTAP9-4 KRTAP9-6 KRTAP9-7 KRTAP9-8 KRTAP9-9 KTI12 LAIR1 LCE1A LCE1B LCE3A LCE3B LCE3C LCMT2 LDHAL6B LDOC1 LENEP LENG9 LINGO3 LOC100996401 LOC100996750 LOC102723451 LOC102723532 LOC102724334 LOC107987545 LOC112267897 LOC647264 LRRC10 LRRC10B LRRC30 LRRC59 LTB4R2 LY6D LYL1 LYRM9 MAB21L1 MAB21L2 MAF MAFA MAFB MAGEB3 MAGEE1 MAGEE2 MAGEF1 MAGEH1 MAGEL2 MAP10 MAP3K11 MAPT MARS2 MAS1 MAS1L MBD3L1 MBLAC2 MC1R MC3R MC4R MC5R MCCC2 MED13 MED13L MED21 MED9 MEX3B MFSD6L MGAT2 MICAL3 MISP3 MKRN3 MLLT6 MLYCD MOCS3 MOS MPC1L MPEG1 MRGPRD MRGPRG MRGPRX1 MRGPRX4 MSGN1 MT-ATP6 MT-ATP8 MT-CO1 MT-CO2 MT-CO3 MT-CYB MT-ND1 MT-ND2 MT-ND3 MT-ND4 MT-ND4L MT-ND5 MT-ND6 MT1F MT1HL1 MT1X MT2A MT3 MYO18A MZF1 NACA2 NANOGP8 NANOS1 NANOS2 NAP1L2 NAP1L3 NAP1L5 NCBP2AS2 NDN NEFL NEUROD2 NEUROG1 NFE2L3 NHLH2 NHLRC1 NKAPL NKPD1 NLRP2B NOG NOSTRIN NPAP1 NPB NPBWR2 NPIPA5 NPIPA9 NPIPB15 NRARP NSMCE3 NTF4 NTHL1 NUDT4B NUMBL NXN NXPH3 OLIG2 OLIG3 OMG OMP OR10A3 OR10A4 OR10A5 OR10A6 OR10A7 OR10AD1 OR10AG1 OR10C1 OR10D3 OR10G2 OR10G6 OR10G8 OR10G9 OR10H1 OR10H2 OR10H4 OR10H5 OR10J1 OR10J4 OR10J5 OR10P1 OR10Q1 OR10R2 OR10S1 OR10T2 OR10V1 OR10W1 OR10X1 OR11A1 OR11H1 OR11H12 OR11H2 OR11H4 OR11H6 OR11H7 OR11L1 OR12D2 OR12D3 OR13C2 OR13C3 OR13C4 OR13C5 OR13C8 OR13C9 OR13D1 OR13F1 OR13H1 OR13J1 OR14A2 OR14C36 OR14I1 OR14J1 OR14K1 OR1A2 OR1B1 OR1C1 OR1D4 OR1D5 OR1E1 OR1E2 OR1F1 OR1G1 OR1I1 OR1J1 OR1J2 OR1J4 OR1K1 OR1L1 OR1L3 OR1L4 OR1L6 OR1M1 OR1N1 OR1N2 OR1Q1 OR1S2 OR2A12 OR2A14 OR2A2 OR2A25 OR2A4 OR2A5 OR2A7 OR2AE1 OR2AK2 OR2AT4 OR2B2 OR2B3 OR2B6 OR2C1 OR2D2 OR2D3 OR2F1 OR2F2 OR2G2 OR2G3 OR2H1 OR2H2 OR2J1 OR2J2 OR2J3 OR2K2 OR2L2 OR2L8 OR2M3 OR2M5 OR2M7 OR2S2 OR2T1 OR2T10 OR2T2 OR2T29 OR2T3 OR2T33 OR2T34 OR2T4 OR2T5 OR2T6 OR2W1 OR2W3 OR2Y1 OR3A1 OR3A2 OR3A3 OR4A15 OR4A16 OR4A47 OR4A5 OR4B1 OR4C12 OR4C13 OR4C15 OR4C16 OR4C3 OR4C45 OR4C46 OR4C5 OR4D11 OR4D2 OR4D5 OR4D6 OR4E1 OR4F16 OR4F17 OR4F21 OR4F29 OR4F3 OR4K1 OR4K15 OR4K2 OR4K3 OR4K5 OR4L1 OR4M1 OR4M2 OR4N2 OR4N4 OR4S1 OR4X1 OR4X2 OR51A2 OR51A7 OR51B2 OR51B4 OR51B5 OR51B6 OR51D1 OR51F1 OR51F2 OR51G1 OR51I1 OR51M1 OR51Q1 OR51S1 OR51T1 OR51V1 OR52B2 OR52B4 OR52B6 OR52D1 OR52E1 OR52E2 OR52E6 OR52E8 OR52H1 OR52I1 OR52I2 OR52J3 OR52K2 OR52L1 OR52M1 OR52N5 OR52R1 OR52W1 OR56A1 OR56A4 OR56A5 OR56B1 OR56B4 OR5A2 OR5AC2 OR5AK2 OR5AL1 OR5AN1 OR5AP2 OR5AR1 OR5AU1 OR5B12 OR5B17 OR5B2 OR5B21 OR5C1 OR5D13 OR5D14 OR5D16 OR5D18 OR5F1 OR5H14 OR5H2 OR5H6 OR5I1 OR5J2 OR5K1 OR5K2 OR5K3 OR5K4 OR5L1 OR5L2 OR5M1 OR5M11 OR5M8 OR5M9 OR5P2 OR5P3 OR5T1 OR5T2 OR5T3 OR5V1 OR5W2 OR6B1 OR6B3 OR6C1 OR6C4 OR6C65 OR6C68 OR6C70 OR6C75 OR6C76 OR6K2 OR6K3 OR6K6 OR6M1 OR6Q1 OR6S1 OR6T1 OR6V1 OR6X1 OR7A5 OR7C1 OR7C2 OR7D2 OR7D4 OR7E24 OR7G1 OR7G3 OR8A1 OR8B12 OR8B4 OR8B8 OR8D1 OR8D2 OR8D4 OR8G5 OR8H1 OR8H2 OR8H3 OR8J1 OR8K1 OR8K3 OR8K5 OR8S1 OR8U1 OR8U3 OR8U8 OR8U9 OR9A2 OR9A4 OR9G1 OR9G4 OR9G9 OR9K2 OR9Q1 OTUD1 OTUD6A OXCT2 OXER1 OXLD1 P2RY1 P2RY4 PABIR1 PABPC1L2A PABPC1L2B PABPC3 PAPOLB PAQR9 PBOV1 PCBP1 PCDH10 PCDHA1 PCDHA10 PCDHA11 PCDHA12 PCDHA13 PCDHA2 PCDHA3 PCDHA5 PCDHA7 PCDHA8 PCDHA9 PCDHAC1 PCDHAC2 PCDHB1 PCDHB10 PCDHB11 PCDHB12 PCDHB14 PCDHB15 PCDHB16 PCDHB2 PCDHB3 PCDHB4 PCDHB5 PCDHB6 PCDHB7 PCDHB8 PCDHB9 PCDHGA1 PCDHGA10 PCDHGA11 PCDHGA12 PCDHGA3 PCDHGA4 PCDHGA5 PCDHGA6 PCDHGA7 PCDHGA8 PCDHGA9 PCDHGB1 PCDHGB2 PCDHGB3 PCDHGB4 PCDHGB5 PCDHGB6 PCDHGB7 PCDHGC3 PCDHGC4 PCDHGC5 PCMTD2 PDHA2 PET100 PEX39 PFN3 PGA4 PGAM4 PGBD4 PGK2 PGLS PGM2L1 PIGC PIGM PKDREJ PLEKHM1 PLIN5 PLPP6 PLPPR3 PNMA1 PNMA8B POM121L12 POM121L2 POU2F3 POU3F1 POU3F2 POU3F3 POU3F4 POU5F1B POU5F2 PPIAL4A PPIAL4C PPIAL4D PPIAL4E PPIAL4F PPIAL4G PPIAL4H PPP1R15A PPP1R2B PPP1R2C PPP1R3D PPP1R3G PPP3R2 PPP4R3C PPY PRH1-TAS2R14 PRKACG PRLHR PRM3 PRMT6 PROB1 PROP1 PRPS1L1 PRR18 PRR22 PRR23A PRR23B PRR23C PRR29 PRSS27 PSAPL1 PSMB11 PSME2 PSPN PTGIR PTPRN2 PTTG2 PURA PURB PYDC2 QRFP RAB40A RAB40AL RAB6C RAB6D RANBP6 RAP2B RASSF10 RAX RBM15B RBMXL2 RBMXL3 REP15 RGS9BP RHOB RIMBP3 RIMBP3B RIMBP3C RIOX1 RIPPLY2 RNASE10 RNASE12 RNASE8 RNF113A RNF133 RNF141 RNF148 RNF186 RNF208 RNF222 RNF225 RNF227 RNF26 RNH1 RPA4 RPEL1 RPL10L RPL37A RPP25 RPRM RPRML RPS18 RPS5 RRAGA RRP36 RRS1 RTL4 RTL5 RTL8A RTL8B RUNDC1 RUVBL1 RXFP3 RXFP4 S1PR3 S1PR4 SAMHD1 SCAMP4 SCARB2 SCP2D1 SDHAF1 SELENOH SERTAD2 SETSIP SF3B5 SFT2D3 SKIC8 SLC10A5 SLC16A13 SLC18A3 SLC25A2 SLC25A24 SLC25A52 SLC27A5 SLC35E3 SLC35G3 SLC35G4 SLC35G5 SLC39A11 SLC9A3 SLITRK1 SLITRK2 SMCO4 SMIM10 SMIM10L1 SMIM2 SMIM22 SMIM32 SNTB2 SOCS1 SOCS5 SOWAHA SOWAHB SOWAHC SOWAHD SOX1 SOX11 SOX12 SOX14 SOX15 SOX2 SOX21 SOX3 SOX4 SPAAR SPACA4 SPATA31H1 SPIN2A SPIN4 SPPL2C SPRR1A SPRR2B SPRY4 SPTSSB SPZ1 SRGAP2 SRRM5 SRSF8 SRSF9 SRY SSTR4 SSTR5 STH STRADA SUMO4 SUPT20HL2 SYNGR2 TAAR2 TAAR5 TAAR6 TAAR8 TAAR9 TACSTD2 TAF15 TAF1L TAF4 TAF7 TAL2 TAMM41 TAS2R1 TAS2R10 TAS2R13 TAS2R14 TAS2R16 TAS2R19 TAS2R20 TAS2R3 TAS2R30 TAS2R31 TAS2R38 TAS2R39 TAS2R4 TAS2R40 TAS2R41 TAS2R42 TAS2R43 TAS2R45 TAS2R46 TAS2R5 TAS2R50 TAS2R60 TAS2R7 TAS2R8 TAS2R9 TBCC TCEAL9 TCF20 TCIM TDRD15 TEDDM1 TEX13C TEX13D TEX44 TFDP3 TGIF2LY THAP11 THBD TIGD1 TIGD2 TIGD5 TIMM44 TIPE1 TKTL2 TLNRD1 TLR2 TMED10 TMEM121B TMEM158 TMEM179 TMEM185B TMEM200C TMEM203 TMEM229A TMEM255B TMEM271 TMEM81 TMEM86B TNFRSF13B TNFSF15 TNP2 TNXB TPBGL TPGS1 TRAM1L1 TRAPPC12 TRAPPC2B TRARG1 TRIL TRIM31 TRIM52 TSPYL1 TSPYL5 TSSK1B TSSK2 TTC34 TTC9B TUBGCP5 TUSC1 TYW2 UBE2L5 UBE2NL UBL4B UBQLN2 UBQLNL UBTFL1 UFSP1 UQCC2 UQCC4 UQCRHL USP17L1 USP17L10 USP17L11 USP17L12 USP17L13 USP17L15 USP17L17 USP17L18 USP17L19 USP17L2 USP17L20 USP17L21 USP17L22 USP17L24 USP17L25 USP17L26 USP17L27 USP17L28 USP17L29 USP17L3 USP17L30 USP17L4 USP17L5 USP17L7 USP17L8 USP27X UTP3 UTP4 VHLL VN1R1 VN1R2 VN1R4 VN1R5 VPS52 VPS53 WDR5B WFIKKN1 WSB2 XYLT2 YWHAE YY2 ZBTB34 ZBTB42 ZBTB43 ZCCHC13 ZCCHC2 ZCCHC3 ZFP28 ZFP42 ZFP57 ZFP82 ZNF224 ZNF225 ZNF407 ZNF43 ZNF439 ZNF487 ZNF524 ZNF578 ZNF580 ZNF594 ZNF611 ZNF623 ZNF624 ZNF628 ZNF675 ZNF729 ZNF736 ZNF80 ZNF814 ZNF830 ZNF852 ZNHIT2 ZNRF4 ZSCAN5A ZXDA ZXDB

Column: 42003_2021_2668_MOESM3_ESM.xlsx-CAR_E_all-sequence_name
Caption: The preceding data suggested that IWS**1**  Supplementary Data 1
Genes (1454): AATF ABHD16B ACKR5 ACSS3 ACTBL2 ACTL7A ACTL7B ACTL9 ACTRT1 ACTRT2 ACY1 ADAM30 ADAMTS12 ADCY4 ADCY9 ADO ADORA2B ADRA2A ADRA2B ADRA2C ADRB1 ADRB2 ADRB3 AJM1 AKAP5 ALPK2 AMIGO3 ANKRD40CL ANKRD63 ANP32D ANXA2R APBA1 ARHGAP27 ARL14 ARL2 ARL4C ASCL3 ASCL4 ASCL5 ASPRV1 ATOH1 ATOH7 ATP5F1D ATP5MGL ATP9B ATXN3L ATXN7L3B B2M B3GALT1 B3GALT4 B3GALT6 B3GNT4 BAHCC1 BAP1 BARX2 BATF2 BBIP1 BCAR1 BECN2 BHLHA15 BHLHA9 BHLHE22 BHLHE23 BLID BLOC1S3 BLOC1S4 BOD1L2 BORCS6 BORCS8 BRD3OS BTBD2 BTG3 C10orf62 C11orf68 C11orf96 C15orf62 C16orf95 C17orf100 C19orf73 C1GALT1C1L C20orf144 C21orf140 C22orf15 C2orf81 C3orf80 C6orf120 C6orf47 C8orf48 CACNB3 CALML3 CALML5 CAPN12 CAPNS2 CAPZA3 CARS1 CATSPERH CBLL2 CCDC106 CCDC182 CCDC184 CCDC185 CCDC194 CCDC54 CCDC71L CCDC8 CCDC85B CCDC87 CCDC89 CCER1 CCIN CCL2 CCL4 CCRL2 CCT8L2 CD248 CDC14C CDC50B CDIP1 CDK5R2 CDY1 CDY1B CDY2A CDY2B CEACAM7 CEBPA CEBPB CEBPD CEMP1 CENPB CENPV CENPVL1 CENPVL2 CENPVL3 CETN1 CFAP184 CH25H CHAMP1 CHMP1B CHRM4 CHST14 CHST4 CITED4 CLDN17 CLDN22 CLDN23 CLDN24 CLDN25 CLDN3 CLDN34 CLDN4 CLDN5 CLDN8 CLDN9 CLEC14A COX4I1 COX6A1 CPEB1 CPT2 CRABP1 CRIM1 CRIPTO3 CSKMT CSNK1A1L CSNK2A3 CSTB CSTF2T CTAGE1 CTAGE15 CTAGE4 CTAGE6 CTAGE8 CTAGE9 CTXN3 CXCR4 CXCR6 CYFIP1 CYP8B1 CYSLTR2 DCAF12L2 DCAF4L1 DCAF4L2 DCAF8L1 DCANP1 DCHS2 DCTN5 DDI1 DDI2 DDX28 DDX53 DEAF1 DHRS1 DHRS11 DIO3 DIRAS1 DMRT3 DNAJB7 DNAJC30 DOLK DPM3 DRAP1 DRD5 DTX2 DUSP21 DUX4 DYNLT2 EBLN1 EBLN2 EID1 EID2B EID3 EIF2S3B EIF5AL1 ELOA2 EMC8 EMC9 EPM2AIP1 EPOP EPPK1 ERAS ERICH1 ERVFRD-1 ERVV-1 ERVW-1 ETDC ETFB EXOC8 EXOSC6 EZHIP F8A1 F8A2 F8A3 FA2H FAM181B FAM43A FAM43B FAM47B FAM47C FAM50B FANCF FBLL1 FEM1A FERD3L FFAR1 FFAR2 FFAR3 FGL2 FIBIN FITM1 FJX1 FLOT1 FNDC10 FNDC11 FOXB2 FOXC1 FOXC2 FOXD1 FOXD2 FOXD3 FOXD4 FOXD4L1 FOXD4L3 FOXD4L4 FOXD4L5 FOXD4L6 FOXE1 FOXE3 FOXL1 FOXL2 FOXQ1 FOXR2 FOXS1 FRAT1 FRAT2 FREY1 FSCB FTCD FTHL17 FTMT FUT4 FUT5 FZD1 FZD10 FZD2 FZD7 FZD8 FZD9 G6PC3 GABARAPL2 GABRD GADD45B GALNT4 GAPT GARIN4 GART GAS1 GCNT4 GHSR GJA10 GJA9 GJB2 GJD3 GK2 GK3 GLI4 GLUD2 GMCL2 GNG14 GNL1 GOLGA8K GOLGA8N GP5 GPR119 GPR12 GPR148 GPR15 GPR150 GPR151 GPR152 GPR171 GPR25 GPR27 GPR31 GPR32 GPR42 GPR45 GPR52 GPR62 GPR84 GPR87 GPRIN2 GPRIN3 GPX1 GRK1 GSPT2 GSTT1 GTSF1L H1-0 H1-1 H1-10 H1-2 H1-3 H1-4 H1-5 H1-6 H1-7 H2AB1 H2AB2 H2AB3 H2AC1 H2AC11 H2AC12 H2AC13 H2AC14 H2AC15 H2AC16 H2AC17 H2AC18 H2AC19 H2AC20 H2AC21 H2AC25 H2AC4 H2AC6 H2AC7 H2AC8 H2AJ H2AP H2AX H2BC1 H2BC11 H2BC12 H2BC12L H2BC13 H2BC14 H2BC15 H2BC17 H2BC18 H2BC26 H2BC3 H2BC5 H2BC9 H3-4 H3-5 H3-7 H3C1 H3C10 H3C11 H3C12 H3C13 H3C14 H3C15 H3C2 H3C3 H3C4 H3C6 H3C7 H3C8 H3Y1 H4C1 H4C11 H4C12 H4C13 H4C14 H4C15 H4C16 H4C2 H4C3 H4C4 H4C5 H4C6 H4C7 H4C8 H4C9 HAMP HASPIN HCAR1 HCAR2 HCAR3 HDGFL1 HEPN1 HES5 HEXIM1 HNRNPA0 HNRNPCL4 HOXA2 HOXB1 HPDL HPS6 HRCT1 HRH2 HS6ST3 HSBP1L1 HSPA1A HSPA1B HSPA2 HSPA6 HSPB3 HSPB9 HTR1A HTR1B HUS1B ICAM5 ID1 IER2 IER3 IER5L IFITM10 IFNA1 IFNA10 IFNA13 IFNA14 IFNA16 IFNA17 IFNA2 IFNA21 IFNA4 IFNA5 IFNA6 IFNA7 IFNA8 IFNB1 IFNE IFNW1 IFT70A IGIP IMP3 INAFM1 INAFM2 INSM1 INSM2 IRF2BP1 IRF2BPL IRGM IRGQ ITPRIPL1 ITPRIPL2 JUN JUNB JUND KANSL1 KBTBD13 KBTBD6 KBTBD7 KCNA10 KCNA3 KCNA5 KCNE5 KCNF1 KCNIP4 KCNJ11 KCNQ2 KCTD11 KCTD12 KDM4D KDM4E KIF2B KIF4B KLF14 KLHDC7A KLHDC7B KLHL34 KLHL9 KLLN KPLCE KPRP KRT16 KRTAP1-1 KRTAP1-3 KRTAP1-4 KRTAP1-5 KRTAP10-1 KRTAP10-10 KRTAP10-11 KRTAP10-12 KRTAP10-2 KRTAP10-3 KRTAP10-4 KRTAP10-5 KRTAP10-7 KRTAP10-8 KRTAP10-9 KRTAP11-1 KRTAP12-1 KRTAP12-2 KRTAP12-4 KRTAP13-1 KRTAP13-2 KRTAP13-3 KRTAP13-4 KRTAP15-1 KRTAP16-1 KRTAP17-1 KRTAP19-1 KRTAP19-2 KRTAP19-3 KRTAP19-4 KRTAP19-5 KRTAP19-6 KRTAP19-7 KRTAP19-8 KRTAP2-1 KRTAP2-2 KRTAP2-3 KRTAP2-4 KRTAP20-1 KRTAP20-2 KRTAP20-3 KRTAP20-4 KRTAP21-1 KRTAP21-2 KRTAP21-3 KRTAP22-1 KRTAP22-2 KRTAP23-1 KRTAP24-1 KRTAP25-1 KRTAP26-1 KRTAP27-1 KRTAP29-1 KRTAP3-1 KRTAP3-2 KRTAP3-3 KRTAP4-1 KRTAP4-11 KRTAP4-12 KRTAP4-2 KRTAP4-3 KRTAP4-5 KRTAP4-6 KRTAP4-7 KRTAP4-8 KRTAP4-9 KRTAP5-1 KRTAP5-10 KRTAP5-11 KRTAP5-2 KRTAP5-3 KRTAP5-4 KRTAP5-5 KRTAP5-6 KRTAP5-7 KRTAP5-8 KRTAP5-9 KRTAP6-1 KRTAP6-2 KRTAP6-3 KRTAP7-1 KRTAP8-1 KRTAP9-1 KRTAP9-2 KRTAP9-3 KRTAP9-4 KRTAP9-6 KRTAP9-7 KRTAP9-8 KRTAP9-9 KTI12 LAIR1 LCE1A LCE1B LCE3A LCE3B LCE3C LCMT2 LDHAL6B LDOC1 LENEP LENG9 LINGO3 LOC100996401 LOC100996750 LOC102723451 LOC102723532 LOC102724334 LOC107987545 LOC112267897 LOC647264 LRRC10 LRRC10B LRRC30 LRRC59 LTB4R2 LY6D LYL1 LYRM9 MAB21L1 MAB21L2 MAF MAFA MAFB MAGEB3 MAGEE1 MAGEE2 MAGEF1 MAGEH1 MAGEL2 MAP10 MAP3K11 MAPT MARS2 MAS1 MAS1L MBD3L1 MBLAC2 MC1R MC3R MC4R MC5R MCCC2 MED13 MED13L MED21 MED9 MEX3B MFSD6L MGAT2 MICAL3 MISP3 MKRN3 MLLT6 MLYCD MOCS3 MOS MPC1L MPEG1 MRGPRD MRGPRG MRGPRX1 MRGPRX4 MSGN1 MT-ATP6 MT-CO1 MT-CO2 MT-CO3 MT-CYB MT-ND1 MT-ND2 MT-ND4 MT-ND4L MT-ND5 MT-ND6 MT1F MT1HL1 MT1X MT2A MT3 MYO18A MZF1 NACA2 NANOGP8 NANOS1 NANOS2 NAP1L2 NAP1L3 NAP1L5 NCBP2AS2 NDN NEFL NEUROD2 NEUROG1 NFE2L3 NHLH2 NHLRC1 NKAPL NKPD1 NLRP2B NOG NPAP1 NPB NPBWR2 NPIPA5 NPIPA9 NPIPB15 NRARP NSMCE3 NTF4 NTHL1 NUDT4B NUMBL NXN NXPH3 OLIG2 OLIG3 OMG OMP OR10A3 OR10A4 OR10A5 OR10A6 OR10A7 OR10AD1 OR10AG1 OR10C1 OR10D3 OR10G2 OR10G6 OR10G8 OR10G9 OR10H1 OR10H2 OR10H4 OR10H5 OR10J1 OR10J4 OR10J5 OR10P1 OR10Q1 OR10R2 OR10S1 OR10T2 OR10V1 OR10W1 OR10X1 OR11A1 OR11H1 OR11H12 OR11H2 OR11H4 OR11H6 OR11H7 OR11L1 OR12D2 OR12D3 OR13C2 OR13C3 OR13C4 OR13C5 OR13C8 OR13C9 OR13D1 OR13F1 OR13H1 OR13J1 OR14A2 OR14C36 OR14I1 OR14J1 OR14K1 OR1A2 OR1B1 OR1C1 OR1D4 OR1D5 OR1E1 OR1E2 OR1F1 OR1G1 OR1I1 OR1J1 OR1J2 OR1J4 OR1K1 OR1L1 OR1L3 OR1L4 OR1L6 OR1M1 OR1N1 OR1N2 OR1Q1 OR1S2 OR2A12 OR2A14 OR2A2 OR2A25 OR2A4 OR2A5 OR2A7 OR2AE1 OR2AK2 OR2AT4 OR2B2 OR2B3 OR2B6 OR2C1 OR2D2 OR2D3 OR2F1 OR2F2 OR2G2 OR2G3 OR2H1 OR2H2 OR2J1 OR2J2 OR2J3 OR2K2 OR2L2 OR2L8 OR2M3 OR2M5 OR2M7 OR2S2 OR2T1 OR2T10 OR2T2 OR2T29 OR2T3 OR2T33 OR2T34 OR2T4 OR2T5 OR2T6 OR2W1 OR2W3 OR2Y1 OR3A1 OR3A2 OR3A3 OR4A15 OR4A16 OR4A47 OR4A5 OR4B1 OR4C12 OR4C13 OR4C15 OR4C16 OR4C3 OR4C45 OR4C46 OR4C5 OR4D11 OR4D2 OR4D5 OR4D6 OR4E1 OR4F16 OR4F17 OR4F21 OR4F29 OR4F3 OR4K1 OR4K15 OR4K2 OR4K3 OR4K5 OR4L1 OR4M1 OR4M2 OR4N2 OR4N4 OR4S1 OR4X1 OR4X2 OR51A2 OR51A7 OR51B2 OR51B4 OR51B5 OR51B6 OR51D1 OR51F1 OR51F2 OR51G1 OR51I1 OR51M1 OR51Q1 OR51S1 OR51T1 OR51V1 OR52B2 OR52B4 OR52B6 OR52D1 OR52E1 OR52E2 OR52E6 OR52E8 OR52H1 OR52I1 OR52I2 OR52J3 OR52K2 OR52L1 OR52M1 OR52N5 OR52R1 OR52W1 OR56A1 OR56A4 OR56A5 OR56B1 OR56B4 OR5A2 OR5AC2 OR5AK2 OR5AL1 OR5AN1 OR5AP2 OR5AR1 OR5AU1 OR5B12 OR5B17 OR5B2 OR5B21 OR5C1 OR5D13 OR5D14 OR5D16 OR5D18 OR5F1 OR5H14 OR5H2 OR5H6 OR5I1 OR5J2 OR5K1 OR5K2 OR5K3 OR5K4 OR5L1 OR5L2 OR5M1 OR5M11 OR5M8 OR5M9 OR5P2 OR5P3 OR5T1 OR5T2 OR5T3 OR5V1 OR5W2 OR6B1 OR6B3 OR6C1 OR6C4 OR6C65 OR6C68 OR6C70 OR6C75 OR6C76 OR6K2 OR6K3 OR6K6 OR6M1 OR6Q1 OR6S1 OR6T1 OR6V1 OR6X1 OR7A5 OR7C1 OR7C2 OR7D2 OR7D4 OR7E24 OR7G1 OR7G3 OR8A1 OR8B12 OR8B4 OR8B8 OR8D1 OR8D2 OR8D4 OR8G5 OR8H1 OR8H2 OR8H3 OR8J1 OR8K1 OR8K3 OR8K5 OR8S1 OR8U1 OR8U3 OR8U8 OR8U9 OR9A2 OR9A4 OR9G1 OR9G4 OR9G9 OR9K2 OR9Q1 OTUD1 OTUD6A OXCT2 OXER1 OXLD1 P2RY1 P2RY4 PABIR1 PABPC1L2A PABPC1L2B PABPC3 PAPOLB PAQR9 PBOV1 PCBP1 PCDH10 PCDHA1 PCDHA10 PCDHA11 PCDHA12 PCDHA13 PCDHA2 PCDHA3 PCDHA5 PCDHA7 PCDHA8 PCDHA9 PCDHAC1 PCDHAC2 PCDHB1 PCDHB10 PCDHB11 PCDHB12 PCDHB14 PCDHB15 PCDHB16 PCDHB2 PCDHB3 PCDHB4 PCDHB5 PCDHB6 PCDHB7 PCDHB8 PCDHB9 PCDHGA1 PCDHGA10 PCDHGA11 PCDHGA12 PCDHGA3 PCDHGA4 PCDHGA5 PCDHGA6 PCDHGA7 PCDHGA8 PCDHGA9 PCDHGB1 PCDHGB2 PCDHGB3 PCDHGB4 PCDHGB5 PCDHGB6 PCDHGB7 PCDHGC3 PCDHGC4 PCDHGC5 PCMTD2 PDHA2 PET100 PEX39 PFN3 PGA4 PGAM4 PGBD4 PGK2 PGLS PGM2L1 PIGC PIGM PKDREJ PLEKHM1 PLIN5 PLPP6 PLPPR3 PNMA1 PNMA8B POM121L12 POM121L2 POU2F3 POU3F1 POU3F2 POU3F3 POU3F4 POU5F1B POU5F2 PPIAL4A PPIAL4C PPIAL4D PPIAL4E PPIAL4F PPIAL4G PPIAL4H PPP1R15A PPP1R2B PPP1R2C PPP1R3D PPP1R3G PPP3R2 PPP4R3C PPY PRH1-TAS2R14 PRKACG PRLHR PRM3 PRMT6 PROB1 PROP1 PRPS1L1 PRR18 PRR22 PRR23A PRR23B PRR23C PRR29 PRSS27 PSAPL1 PSMB11 PSME2 PSPN PTGIR PTPRN2 PTTG2 PURA PURB PYDC2 QRFP RAB40A RAB40AL RAB6C RAB6D RANBP6 RAP2B RASSF10 RAX RBM15B RBMXL2 RBMXL3 REP15 RGS9BP RHOB RIMBP3 RIMBP3B RIMBP3C RIOX1 RIPPLY2 RNASE10 RNASE12 RNASE8 RNF113A RNF133 RNF141 RNF148 RNF186 RNF208 RNF222 RNF225 RNF227 RNF26 RNH1 RPA4 RPEL1 RPL10L RPL37A RPP25 RPRM RPRML RPS18 RPS5 RRAGA RRP36 RRS1 RTL4 RTL5 RTL8A RTL8B RUNDC1 RUVBL1 RXFP3 RXFP4 S1PR3 S1PR4 SAMHD1 SCAMP4 SCARB2 SCP2D1 SDHAF1 SELENOH SERTAD2 SETSIP SF3B5 SFT2D3 SKIC8 SLC10A5 SLC16A13 SLC18A3 SLC25A2 SLC25A24 SLC25A52 SLC27A5 SLC35E3 SLC35G3 SLC35G4 SLC35G5 SLC9A3 SLITRK1 SLITRK2 SMCO4 SMIM10 SMIM10L1 SMIM2 SMIM22 SMIM32 SNTB2 SOCS1 SOCS5 SOWAHA SOWAHB SOWAHC SOWAHD SOX1 SOX11 SOX12 SOX14 SOX15 SOX2 SOX21 SOX3 SOX4 SPAAR SPACA4 SPATA31H1 SPIN2A SPIN4 SPPL2C SPRR1A SPRR2B SPRY4 SPTSSB SPZ1 SRGAP2 SRRM5 SRSF8 SRSF9 SRY SSTR4 SSTR5 STH STRADA SUMO4 SUPT20HL2 SYNGR2 TAAR2 TAAR5 TAAR6 TAAR8 TAAR9 TACSTD2 TAF15 TAF1L TAF4 TAF7 TAL2 TAMM41 TAS2R1 TAS2R10 TAS2R13 TAS2R14 TAS2R16 TAS2R19 TAS2R20 TAS2R3 TAS2R30 TAS2R31 TAS2R38 TAS2R39 TAS2R4 TAS2R40 TAS2R41 TAS2R42 TAS2R43 TAS2R45 TAS2R46 TAS2R5 TAS2R50 TAS2R60 TAS2R7 TAS2R8 TAS2R9 TBCC TCEAL9 TCF20 TCIM TDRD15 TEDDM1 TEX13C TEX13D TEX44 TFDP3 TGIF2LY THAP11 THBD TIGD1 TIGD2 TIGD5 TIMM44 TIPE1 TKTL2 TLNRD1 TLR2 TMED10 TMEM121B TMEM158 TMEM179 TMEM185B TMEM200C TMEM203 TMEM229A TMEM255B TMEM271 TMEM81 TMEM86B TNFRSF13B TNFSF15 TNP2 TPBGL TPGS1 TRAM1L1 TRAPPC12 TRAPPC2B TRARG1 TRIL TRIM31 TRIM52 TSPYL1 TSPYL5 TSSK1B TSSK2 TTC34 TTC9B TUBGCP5 TUSC1 TYW2 UBE2L5 UBE2NL UBL4B UBQLN2 UBQLNL UBTFL1 UFSP1 UQCC2 UQCC4 UQCRHL USP17L1 USP17L10 USP17L11 USP17L12 USP17L13 USP17L15 USP17L17 USP17L18 USP17L19 USP17L2 USP17L20 USP17L21 USP17L22 USP17L24 USP17L25 USP17L26 USP17L27 USP17L28 USP17L29 USP17L3 USP17L30 USP17L4 USP17L5 USP17L7 USP17L8 USP27X UTP3 UTP4 VHLL VN1R1 VN1R2 VN1R4 VN1R5 VPS53 WDR5B WFIKKN1 WSB2 XYLT2 YWHAE YY2 ZBTB34 ZBTB42 ZBTB43 ZCCHC13 ZCCHC2 ZCCHC3 ZFP28 ZFP42 ZFP57 ZFP82 ZNF224 ZNF225 ZNF407 ZNF43 ZNF439 ZNF487 ZNF524 ZNF578 ZNF580 ZNF594 ZNF611 ZNF623 ZNF624 ZNF628 ZNF675 ZNF729 ZNF736 ZNF80 ZNF814 ZNF830 ZNF852 ZNHIT2 ZNRF4 ZSCAN5A ZXDA ZXDB
